Paper: PMC5982414
Gene lists read by software from the paper's tables and supplementary files (Rummagene). Names were converted to human gene symbols, whatever the organism studied; row order is not kept.

Column: sensors-18-01393.nxml--No
Caption: fitness error values and the corresponding standard deviation are shown in Table 3 and **Table 4**  Statistical results on 50 dimensionsF1CF2F3F4F5F6F7F8F9F10F11F12F13F14F15F16F17F18F19F20
Genes (11): F8 F3 F2 ATP5PF F10 F11 MAMLD1 F9 F12 F7 F5
